Gene lists read by software from the paper's tables and supplementary files (Rummagene). Names were converted to human gene symbols, whatever the organism studied; row order is not kept.

Genes (5): BRAF EGFR KRAS MET PIK3CA
Column: 41467_2025_63465_MOESM2_ESM.xlsx-Sheet1-Unnamed_1; 41467_2025_63465_MOESM5_ESM.xlsx-Fig_4B-Unnamed_0

Paper: PMC12462439
